Gene lists read by software from the paper's tables and supplementary files (Rummagene). Names were converted to human gene symbols, whatever the organism studied; row order is not kept.

Genes (6): MRC1, CD80, CD4, CD86, PTPRC, FOXP3
Column: ADVS-9999-e77569-s002.docx-3-Antibodies; ADVS-13-e77569-s001.docx-3-Antibodies

Paper: PMC13530022
